Paper: PMC8021716
Source: Rummagene, which extracts columns of genes from supplementary tables. Genes are given as human symbols even where the study used another organism, and not in the table's order.

Column: Data_Sheet_1.docx-0-Primer_ID
Caption: The mt genomes of Taenia spp., whose intermediate hosts include rodents, downloaded from GenBank (**Supplementary Table S3**)  GenBank accession numbers of mitochondrial genome sequences used for phylogenetic analyses and divergence times analyses in this study  Click here for additional data file
Genes (10): F3, CD1A, F7, F5, F9, ATP5PF, CD1D, F2, CD1C, F8
